Paper: PMC7477549
Gene lists read by software from the paper's tables and supplementary files (Rummagene). Names were converted to human gene symbols, whatever the organism studied; row order is not kept.

Column: 41598_2020_71018_MOESM10_ESM.xlsx-Sheet1-Tissue_category_-_cardiovascular; 41598_2020_71018_MOESM11_ESM.xlsx-Sheet1-Tissue_category_-_cardiovascular
Caption: for 1142 SNPs, targeting 999 genes, of which 178 genes represented cytokines (Supplementary Table **S9**)  Supplementary Table 9
Genes (38): UQCC1 SPATA31F1 BLTP1 CSF2RB TNFSF15 LIMD1 DDX6 CEP43 IL6R IL12RB2 SULT1A2 TRAF1 IFNAR1 CXCR6 IL32 MAP4K4 LDAH TSLP FYCO1 MCM6 XPO4 IL20RB CAPN10 COLEC10 CCL20 CHRNB1 P4HA2 COQ9 C1QTNF4 GIGYF1 IL18R1 RNF215 COG4 TNFSF18 TMEM50B IFNLR1 GDF15 BMP1

Column: 41598_2020_71018_MOESM10_ESM.xlsx-Sheet1-Tissue_category_-_digestive; 41598_2020_71018_MOESM11_ESM.xlsx-Sheet1-Tissue_category_-_digestive
Caption: for 1142 SNPs, targeting 999 genes, of which 178 genes represented cytokines (Supplementary Table **S9**)  Supplementary Table 9
Genes (50): MCM6 SULT1A2 IL36RN CHRNB1 NRG1 TRAF1 IFNAR1 IL2RA SLC35D1 IL36R IL12RB2 IL36B SLC22A5 RNASET2 GIGYF1 PABPC4 IL6R IL1R1 THOC5 ACSL6 TNFSF15 IL18RAP CAPN10 TSFM LIMD1 CRIPTO PTH1R FYCO1 CXCL5 CCR1 DMAC2 BLTP1 COG4 FLT3 FAM180B IFNGR2 FGF2 IL33R XPO4 TDRD10 IFNLR1 IL18R1 UQCC1 GPR35 TSLP BMP1 TREH LDAH TMEM50B IL20RB

Column: 41598_2020_71018_MOESM10_ESM.xlsx-Sheet1-Tissue_category_-_exo-_endocrine; 41598_2020_71018_MOESM11_ESM.xlsx-Sheet1-Tissue_category_-_exo-_endocrine
Caption: for 1142 SNPs, targeting 999 genes, of which 178 genes represented cytokines (Supplementary Table **S9**)  Supplementary Table 9
Genes (59): RNASET2 STX1B DARS1 FLT3 IFNLR1 CCL20 COG4 TNFSF13 TSLP IFNGR2 CCRL2 TMEM50B BLTP1 CCR2 RTP3 SERBP1 PABPC4 GIGYF1 FGF17 LDAH NRG1 GFRA2 LIMD1 FYCO1 IL2RA IFNAR1 FAM180B XPO4 P4HA2 IL6R C1orf141 IL13 CAPN10 IL1R1 GPR35 GHR TNFSF15 IL36B CEP43 BMP1 COLEC10 SUCO NEMP1 IL20RB TDRD10 RPSA DMAC2 IL7R CIAPIN1 SLC9A4 AMBP UQCC1 IL36R PAK4 IL1RN DOK4 BMP8A RAB13 C5

Column: 41598_2020_71018_MOESM10_ESM.xlsx-Sheet1-Tissue_category_-_hemic_and_immune; 41598_2020_71018_MOESM11_ESM.xlsx-Sheet1-Tissue_category_-_hemic_and_immune
Caption: for 1142 SNPs, targeting 999 genes, of which 178 genes represented cytokines (Supplementary Table **S9**)  Supplementary Table 9
Genes (43): IL2RA IL12RB2 POLR2C IFT88 IL10 CCR3 BLTP1 RNF215 TMEM50B DMAC2 ZNF205 TSLP LDAH TDRD10 TNFSF15 TRAF1 FLT3 IFNGR2 CCL20 CCR2 UQCC1 NRG1 SLC67A2 MCM6 DDX39B CMKLR1 SLC22A5 REEP4 IL1A IL18RAP DDX6 GDF15 TNFSF12 PIM3 PCCB CCR1 CXCL5 GIGYF1 BMP1 SULT1A2 RNASET2 IL6R COG4

Column: 41598_2020_71018_MOESM10_ESM.xlsx-Sheet1-Tissue_category_-_integumentary; 41598_2020_71018_MOESM11_ESM.xlsx-Sheet1-Tissue_category_-_integumentary
Caption: for 1142 SNPs, targeting 999 genes, of which 178 genes represented cytokines (Supplementary Table **S9**)  Supplementary Table 9
Genes (46): DDX6 IL20RB BLTP1 CCR2 SLC22A5 RNASET2 IL1A IL12RB2 IL18R1 SPATA31F1 IL18RAP IFNLR1 GPR35 RNF215 OSMR EEF1AKMT1 CAPN10 TMEM50B TNFSF12 FLT3 IL2RB LRRC2 FYCO1 TSLP IL1R2 SERBP1 C5 PIM3 FAM180B BMP1 GIGYF1 IL36B DDX39B UQCC1 PABPC4 TUFM KATNIP R3HDM2 LDAH PF4 ATP8B2 IFNAR1 BMP7 CCR1 IL36R TTC1

Column: 41598_2020_71018_MOESM10_ESM.xlsx-Sheet1-Tissue_category_-_musculoskeletal; 41598_2020_71018_MOESM11_ESM.xlsx-Sheet1-Tissue_category_-_musculoskeletal
Caption: for 1142 SNPs, targeting 999 genes, of which 178 genes represented cytokines (Supplementary Table **S9**)  Supplementary Table 9
Genes (27): SLC9A2 GIGYF1 IL2RA DMTN SGIP1 CHRNB1 SULT1A2 OXCT1 BLTP1 CXCR6 PCCB SLC6A20 CCRL2 UQCC1 IFNLR1 HLA-C IL18R1 SERBP1 CAPN10 IFT88 LDAH TSLP CX3CR1 IFNGR2 IL12RB2 PABPC4 BMP1

Column: 41598_2020_71018_MOESM10_ESM.xlsx-Sheet1-Tissue_category_-_nervous; 41598_2020_71018_MOESM11_ESM.xlsx-Sheet1-Tissue_category_-_nervous
Caption: for 1142 SNPs, targeting 999 genes, of which 178 genes represented cytokines (Supplementary Table **S9**)  Supplementary Table 9
Genes (47): RNASET2 LDAH SERBP1 BLTP1 IFNL4 TNFSF12 RBM17 PSD4 CXCR6 TDRD10 XPO4 BMP1 ACKR2 IL36R FLT3 GDF5 PABPC4 P4HA2 TSLP GFRA1 SPATA31F1 SULT1A2 PIM3 IL20RB CAPN10 RNF215 GIGYF1 VAX1 POLR2C RBM38 IL18R1 FYCO1 OXCT1 DDX39B TMEM50B DMAC2 NPM2 IFNAR1 IL33R LIMD1 ARHGEF25 DDX6 CCL20 TRAF1 MAP4K4 COG4 GRHL3

Column: 41598_2020_71018_MOESM10_ESM.xlsx-Sheet1-Tissue_category_-_respiratory; 41598_2020_71018_MOESM11_ESM.xlsx-Sheet1-Tissue_category_-_respiratory
Caption: for 1142 SNPs, targeting 999 genes, of which 178 genes represented cytokines (Supplementary Table **S9**)  Supplementary Table 9
Genes (29): BMP1 LMBRD2 IFT88 GIGYF1 FCSK IFNAR1 PSD4 CSF2RB TRAPPC4 ELFN2 RNASET2 MCM6 GHR UQCC1 TSLP SLC22A5 IL12RB2 TDRD10 LDAH FLT3 IL18R1 DMAC2 C1orf141 IL33R CXCR6 RPSA NRG1 TMEM50B CCR1

Column: 41598_2020_71018_MOESM7_ESM.xlsx-Sheet1-GENCODE_name
Caption: LD analysis using as criteria the threshold r2 > 0.8 (Fig. 5, Supplementary Tables **S6**)  Supplementary Table 6
Genes (265): CCR7 CXCL6 HMGB1 MTMR3 SNRNP48 NRG1 IFNGR2 CCL25 NUPR1 IL33R IL6ST IL21 LEFTY1 CMTM8 IL5 TNF XCL1 CD44 LIF CCL17 IL15 LRRC25 CMTM7 IL1A OSMR TNFSF8 CCL26 CX3CR1 SECTM1 IL12A IL17B FAM3D IL11RA IL17REL CCL5 CXCL11 IL12RB1 EIF1AY IL19 LEPR CMTM3 IL36R IL15RA SLC1A2 CCL22 CXCL10 IL4R CXCL12 IL1R2 CMTM6 TNFSF15 TMEM267 TIPE1 TNFSF10 CSF2 IL17A CXCL13 POP7 TRIM71 TGFB1 IFNA6 C1QTNF4 CX3CL1 WNT7A INHBC XCR1 CNTFR IL36B CCR2 LDAH IL17RB IL1RAP CFAP299 TMPRSS6 CCR4 IL22 IL36A GDF15 IL7 REX1BD CXCR5 TGFB2 IL1RN IL17F WNT5A IL10 IL13 IL17D GREM2 EDN1 CHRD CSF3 CSF2RB ACKR3 IFNGR1 CCL14 CCL23 IL1RAPL2 IL10RA CXCL1 CCL24 NDP BMP3 GDF10 CCL21 HIVEP1 SCG2 IL21R EIF2B5 DYNC1LI2 IFNA21 IL2RB TNFSF11 INHBB BMP1 IL18RAP DDN TRAF1 IL20RA ELAVL1 CMKLR1 CTF1 FMN1 TNFSF13B IL37 CCL7 IL27 PTPN20 WNT2 FGF2 IL18 XCL2 AREG PRLR TNFSF13 IL3 IL17RA IFNAR2 CXCR1 TNFSF4 IL36G BMP2 TGFB3 BMP5 GFRA1 THPO FLT3 ADAD1 IL6R GPR35 CCL28 CCL8 LTA ATRNL1 DAW1 CCL13 IL23R IFNAR1 SCGB3A1 IL4 AIMP1 IL12RB2 LTB CCL16 IL38 GRN IL17RD CXCL5 TSLP OSM CSF1 IL33 CCL20 TMEM190 IL34 TNFSF12 IL17RC MEPE IL2RA DRC11 WNT1 MED24 MACF1 CCRL2 C1orf141 VEGFA ADIPOQ IL13RA1 GDF5 TNFSF14 IL11 CXCL8 IL9 IFNLR1 SPP1 IFNL3 EPO TNFRSF11B GDF2 IFNA14 EEF1AKMT1 CXCL2 DPT GREM1 FABP1 CCL11 C3 CYP8B1 CCR6 INHBE IL1R1 CCR3 HCRTR2 VSTM1 AHCYL1 MTHFD2L IL26 CXCR4 GLB1 GDF3 IFNL1 CCL4 PGPEP1 LIFR IL25 CMTM5 CD4 IL20 IL18R1 IL32 IL1B IL31RA BMP6 CCL18 C5 AP1S3 CCR9 OLIG3 IL7R GHR IL22RA2 IL6 GFRA2 GFRAL CRLF1 CSF3R FAM216B CCL2 FAM3B IL27RA CCR8 HESX1 BMP4 NFKBIL1 IL2 CXCR2 BMP7 PF4V1 IL16 IL20RB KITLG PPBP IL5RA CD74 FASLG

Column: 41598_2020_71018_MOESM7_ESM.xlsx-Sheet1-RefSeq_name
Caption: LD analysis using as criteria the threshold r2 > 0.8 (Fig. 5, Supplementary Tables **S6**)  Supplementary Table 6
Genes (287): IL10 TGFB3 WNT7A RAD50 NUPR1 NDP LEPR GDF5 IL33 CXCL1 ACKR3 IL31RA FOXI3 IL1R2 IL33R CCL5 LTB IL12RB2 TRAF1 GFRAL EEF1AKMT1 IL7R IL5RA CCL25 IL2RA IL20 AIMP1 TNFSF15 IL11RA CNOT6L IL17RC IFNL1 IL15RA PYCR2 CCL23 SCGB3A1 IL36B NCK1 EIF1AY IL17A IL10RB CXCL8 BMP1 CCL21 IL4R CCR1 IL3 CAPSL PF4V1 GPR35 WNT5A TNFSF12-TNFSF13 F3 GREM1 SNRNP48 IL36A IFNGR2 IL2RB IL32 KITLG IFNA14 ADAD1 CHRD OLIG3 OSMR CSF1 IL6R LTA CCR4 THPO IL6ST TNFSF11 IFNAR2 IL18RAP HIVEP1 PRLR PKD2 IL17D FLT3 CCL16 DRC11 XCL2 CXCL10 CCR7 IL17RB IL37 CCL11 GFRA2 IL26 CXCL5 FABP1 IL12RB1 IL27 IL16 IL1B IL15 ATRNL1 INHBC IL1R1 TNFSF8 ADIPOQ IL17REL LIF IL36R CX3CL1 CMTM7 CSF2RB IL18 FAM216B TRIM71 LRRC25 OSM TNFSF13 FMN1 IL1RAPL2 CSF2 CXCL6 TNFRSF11B BMP3 CCR8 CD44 CCL28 WNT2 IL20RA INHBB IL5 TNFSF14 IL23R DAW1 CFAP299 IL17F GDF15 ARPC2 TNFSF10 DOK2 ACSL6 CMKLR1 HMGB1 CCR9 IFNA21 GLB1 IL1A CCL2 CD74 IL27RA CCL4 INHBA EPO IL10RA CCL26 CRLF2 IL21 FAM3D CCL7 IL9 LEFTY1 CXCR4 CXCR2 CXCR1 CXCR5 CCL15 SOX14 POP7 CCL14 CCL22 CCR6 IL18R1 IL7 TNF IL22 NRG1 THNSL2 FGF2 AREG DYNC1LI2 TSLP MACF1 TNFSF12 ELAVL1 BMP4 MED24 CSF3R GDF10 IFNL3 PPBP XCR1 CXCL13 IFNA6 BMP6 GDF3 PGPEP1 HCRTR2 WNT1 C1QTNF4 IL17RD IL36G CMTM5 C3 SLC1A2 IL17RA REX1BD GRN FAM3B IL13 GREM2 TIPE1 IFNLR1 ARHGAP25 CCL20 VEGFA GHR INHBE CCL24 USPL1 CCL8 TMEM267 CRLF1 SPEF2 CMTM6 BMP2 CCR2 BMP7 CMTM3 CXCL2 CTF1 CXCL11 CMTM8 LIFR TNFSF13B C5 CXCL9 EDN1 DPT IL22RA2 CCL18 DDN TMEM190 XCL1 IL19 IL13RA1 IL4 IFNAR1 CD4 NFKBIL1 SCG2 TMPRSS6 POLR2H FASLG CSF3 CCR3 GDF2 CCL13 AHCYL1 SUGCT CX3CR1 IL11 IL25 IL20RB IL38 IL12B PTPN20 HESX1 TGFB1 RBMX2 IL12A BMP5 IL1RN CCL17 IL21R IL2 AP1S3 TNFSF4 GFRA1 IL34 TMEM50B CCR5 CNTFR SECTM1 IFNGR1 IL6 TGFB2 IL1RAP VSTM1 CXCL12 CCRL2 LDAH C1orf141

Column: 41598_2020_71018_MOESM4_ESM.xlsx-Sheet1-Sample_n; 41598_2020_71018_MOESM2_ESM.xlsx-Sheet1-Gene_symbol
Caption: a single tissue (Fig. 2a, Supplementary Table S2 for GTEx tissue abbreviations, Supplementary Table **S3**)  Supplementary Table 3
Genes (313): IL17RE GREM1 IFNA4 IFNA13 IFNA14 GDF1 IFNAR2 CNTFR FLT3LG CCRL2 CXCL2 CXCL16 OSMR TNFSF8 TGFB1 CCR4 IL19 IL36G CXCL14 VSTM1 CCR3 CSF2RA CMTM2 MSTN CMTM8 FAM3C GREM2 IL17C TIMP1 CSF2 IFNA7 LIF GPR15LG IL34 LEFTY1 CTF1 TNFSF13B LTB CXCL10 CCL17 MIF IL13RA2 GPI IL31 IL12RB2 FAM3D CXCL11 GPR17 CCR6 CCR10 IL4 IL6ST IFNA8 GFRA1 IL20 GRN IL26 INHBB IL21R CMKLR1 BMP5 GDF15 TNFSF9 IL17D IFNL3 CCL26 OSM CCL14 IFNB1 LEPR CMTM1 CCL11 NDP CSF1 IL16 IL2 CCL13 IL36RN IL15 IL3RA LTA IL12RB1 IL33 INHBC TNFSF12 INHA IL1RAPL2 IL10RB FGF2 WNT7A GDF3 IFNL2 XCR1 BMP8B LIFR BMP15 IL21 XCL1 IL38 ACKR4 NRG1 CCR2 IL15RA SCGB3A1 CCL16 IFNLR1 IL17RD IL23A EPOR CCL21 PRLR IFNA16 IFNE CCL5 CCL4L2 IL18 NAMPT CCL3L1 IL1B TNFSF10 CXCR6 IL9R GDF10 BMP6 IL33R TNFSF11 CD70 GDF6 CCL2 IL1R1 GPR75 IFNA1 PF4 ADIPOQ WNT5A CCL24 IL1R2 CXCR1 EBI3 CXCL12 IFNGR2 C1QTNF4 IL10 CXCL1 EPO TGFB2 TNF IL11RA SLURP1 TNFSF18 CMTM6 IL22RA1 IFNL4 TNFSF13 IL10RA BMP7 HMGB1 CD74 IL1RN IL36R CMTM3 GFRA2 THPO IL25 CER1 CXCL5 CCL23 BMP3 GDF5 IL17RC XCL2 CXCL9 TNFSF14 CXCL13 BMP4 IL31RA IL36B INHBE PF4V1 CXCL6 IFNK IL2RB IL11 IL1RAP GDF11 TSLP IFNW1 TNFSF12-TNFSF13 IL13 CD40LG IL17B CMTM7 IL12A CXCR4 IFNAR1 CX3CR1 IL32 IL20RA IL12B CSF3 IL20RB CNTF IFNA2 BMP1 CCL7 CCL4L1 ACKR2 IFNA6 IL22 CCR1 IFNL1 NODAL CXCR2 GPR35 CCR9 CCL1 INHBA CCR8 WNT1 IL36A CMTM4 CCL28 IL7R IL24 CCL27 TNFSF4 IL17RB MPL CCL4 IL17RA CCL8 TGFB3 IL6 WNT2 VEGFA KITLG CSF3R IL9 CD4 CCL22 IL17A SCG2 FASLG CXCR5 IFNA5 TNFRSF11B IFNA17 AIMP1 ACKR3 IL23R IL18R1 IL3 C5 CD44 IL5RA IFNG SECTM1 IFNGR1 CMTM5 TXLNA BMP8A TNFSF15 THNSL2 CKLF IL17F CSF2RB GFRAL IL4R GDF7 IFNA21 IL27RA SPP1 IL27 IL1A IFNA10 FAM3B MYDGF F3 FLT3 CCR5 BMP10 CCR7 CLCF1 GFRA4 IL2RG GDF9 IL37 CXCL8 IL5 IL7 IL2RA AREG CCL18 GHR BMP2 CCL19 CXCR3 CCL15 GDF2 IL22RA2 PPBP CCL3 IL17REL CRLF1 EDN1 IL6R CCL20 CX3CL1 CRLF2 LEFTY2 CXCL3 IL13RA1 CCL25

Column: 41598_2020_71018_MOESM8_ESM.xlsx-Sheet1-GENCODE_name
Caption: analysis using as criteria the threshold r2 > 0.8 (Fig. 5, Supplementary Tables S6, **S7**)  Supplementary Table 7
Genes (340): TNFSF15 IL1RN IFNGR1 MTMR3 CCL24 IL1R2 IFT88 CCL22 COLEC10 IL17REL IL36G NRG1 CTF1 TBCK IFNAR1 IFNGR2 CXCR2 HCRTR2 TNFSF8 TMEM190 ZC2HC1A RAD50 SLC25A48 AREG CELF1 LEPR EPO CCL14 SETD1A IL10RA HMGCLL1 FBXL19 GNB2 CCL7 STX1B IL18RAP PTPMT1 TNFSF11 MCCD1 SLC35G2 XCL1 CSF1 BMP3 FXR2 ADAD1 C3 CXCL9 CXCL8 TRAF1 LST1 CMTM4 TNFSF14 PPP1R3E NDUFS3 DPT CCDC152 IL7R IFNAR2 CCL13 HEATR9 STARD5 GALT IL11RA CNTRL IL15RA TGFB2 BMP4 RDM1 ATP6V1G2 MYH6 IL18R1 IL5RA TGFB3 CCL11 IL17RD IL2 NFKBIL1 PSD4 IFNLR1 IL20RB INHBB DYNC1LI2 IL16 BMP5 CCL8 CCL25 REX1BD ART3 CCR6 TNFSF4 TIPE1 CD44 BCL2L2-PABPN1 CXCR4 CCL23 ADIPOQ SOX15 IL21 IL17B IL37 BMP6 OSMR RUFY4 TMPRSS13 IL5 IFNL3 CXCL1 DYNC1LI1 C1orf141 IL36RN FXYD6 PF4V1 IL31RA CX3CR1 CCR8 RHEBL1 RHBDD2 IL17A LTF LYZL6 CMTM7 EGFLAM TMPRSS6 AHCYL1 TDRD10 IL6ST GDF15 CCL4 DCTN3 CCL19 GIGYF1 LEFTY1 WDR36 SENP3 PLLP PPBP DDN FABP1 EDN1 HMGB1 CCR1 GREM1 CCL1 CD7 GREM2 TERB1 SPATA31F1 VEGFA CCL20 OSM FMN1 SPP1 ACSL6 PRLR CXCR1 MTHFD2L IL2RA BLTP1 MAST3 INHBC CCL17 LTA IL12A NCR3 NUPR1 HSD3B7 IL36A IL33R SNRNP48 SLC22A17 IL36B DNAJC28 XPO4 UBE2Q1 R3HDM2 LDAH TEX19 IL1RAP IFNA1 MED24 CYP8B1 IL1R1 TAF15 SF3A1 CX3CL1 WNT2 CAPSL CCL28 SELENOP IL17F APOBR C5 BMP2 IFNA21 IL38 IFNA6 FNDC3B CNTFR GHR IL33 CXCR5 NCF4 CCL16 CHRD AGBL2 UBLCP1 CCR4 CMTM3 ARHGEF3 PF4 PHF19 IL22RA2 OLIG3 HESX1 IL7 CXCL10 ARPC2 GFRAL MPDU1 FAM3B POP7 IL12RB2 DRC11 SIGMAR1 DOK2 TRIM71 IL27RA C1QTNF4 CCR9 CCRL2 CCL21 EEF1AKMT1 IL15 CCL5 TNFSF13B IL10RB IL3 CXCL12 WNT7A IL6 LRRC25 FASLG BMP7 CXCL2 CCL18 CXCL11 MTCH2 TNFSF12 CRLF1 ATP8B2 TTLL5 SGF29 IL1B TNFRSF11B LIFR IL4R RNF212B CLN3 FAM3D CMTM6 IL34 DAW1 VSTM1 CSF3 SLC1A2 TMEM238 IL2RB IL23R BMP1 CXCL13 PTPN20 ACKR3 SCG2 SLC9A4 CMKLR1 IL36R IL19 TMEM59L CCR2 TNFSF10 PIM3 ELAVL1 CSF2 RRP15 SPATA12 PABPC4 POLR2H SHBG LECT2 PSMD3 GDF10 CMTM8 MEPE GFRA2 CXCL5 IFNA4 IL21R GFRA1 HIVEP1 KITLG CXCL6 IFNA14 CCL27 ARID3C TNF TSLP IL27 IL12RB1 RPP25L SHE IL20RA XCR1 SECTM1 CSF3R GLB1 CFAP299 EIF2B5 GDF5 IL26 GDF9 MICB IL17RA FGF2 PGPEP1 CSF2RB IL6R TXNDC5 GHSR IL10 UQCC1 CCL2 CCR3 ST7 IL18 IL1A WNT5A FLT3 IL20 XCL2 IL17D

Column: 41598_2020_71018_MOESM8_ESM.xlsx-Sheet1-RefSeq_name
Caption: analysis using as criteria the threshold r2 > 0.8 (Fig. 5, Supplementary Tables S6, **S7**)  Supplementary Table 7
Genes (359): IL17RD IL36R IL1B TTLL5 XCL1 GDF5 GFRA2 CCR5 IL31RA CXCL10 IL26 TEX12 UBE2Q1 CMTM3 CASTOR1 IFNLR1 IFT88 CCL1 SLC35G2 CNTFR HSD3B7 BLTP1 ZAN LIFR CD68 CXCL13 PSMD3 FAM3D TBCK FXYD6 FMN1 WNT5A GREM1 PABPC4 CXCR4 CNOT6L DOK2 TMPRSS6 USPL1 CX3CL1 SLC22A17 IL27RA TAF15 CXCL12 CXCR2 SGF29 EEF1AKMT1 IL2RB FBXL19 SF3A1 MCCD1 CCL4 DYNC1LI1 CRLF1 RUFY4 CCL28 RHBDD2 TIPE1 CLN3 RAD50 SHE CD7 IFNA6 BCL2L2-PABPN1 CSF3 MED24 UQCC1 C1QTNF4 IL15RA CX3CR1 C5 IL37 AGBL2 IL36A F3 TNFSF11 IL23R IL7R EGFLAM IL34 CCRL2 IL6 DAW1 APOBR IL5RA BMP7 CCL16 CMTM6 SOX15 SHBG FABP1 CSF3R IL20 IFNA21 IL10RA TXNDC5 DDX39B AREG TNFSF13B LEFTY1 LEPR GIGYF1 CCL20 MTCH2 CCL24 FXR2 OSM TMEM50B CCL25 IFNA4 PHF19 BMP4 SIGMAR1 SOX14 NDUFS3 CXCR5 GDF10 TERB1 CCR4 CCL8 DYNC1LI2 IL33 PRLR DPT LRRC25 SECTM1 CXCL5 SLC25A48 CXCL2 IL36G MEPE CFAP299 THNSL2 IL38 ACKR3 IL6ST ADAD1 PGPEP1 IL18R1 GREM2 RDM1 MYH6 IL5 CCR3 IL33R FLT3 DRC11 TMEM190 GALT CXCR1 IL1R1 IFNAR1 IL1RN CCL2 IL10RB CXCL11 PYCR2 POP7 TGFB2 TMEM59L TNFSF4 TEX19 CCL5 HMGCLL1 DDN SELENOK ATP8B2 CCL13 CMTM4 IL21R IL12B NCR3 GFRAL GDF9 NUPR1 NFKBIL1 CSF2RB IL18RAP IL10 UBLCP1 IL17A ARPC2 IL2 EDN1 CCL11 FASLG IL18 TGFB3 CCR9 CNTRL SPEF2 LTF LTA BMP5 ADIPOQ IL16 TNFSF10 CTF1 DCTN3 ARHGAP25 IFNAR2 MTHFD2L IL36B GLB1 WNT1 IFNA14 PRKAG1 ARHGEF3 IL4R TNFRSF11B THPO IL12RB1 FNDC3B CXCL6 BCO2 SELENOP BMP2 SLC9A4 TNFSF14 PPP1R3E HEATR9 ARID3C AHCYL1 IL27 GFRA1 TSLP RPP25L CYP8B1 IL2RA REX1BD CCL21 PTPN20 CSF1 KITLG HOMEZ WNT7A XCR1 GHR VEGFA ZC2HC1A CHRD FGF2 IFNGR2 IL17F IL6R CCR8 IL36RN IL9 CD44 LYZL6 IL19 CCR6 IL11RA PF4V1 IL22RA2 CCL18 INHBC FBXO4 IL17RA RRP15 PTPMT1 CCL23 CCL27 SLC1A2 ASIC2 OLIG3 LDAH SPATA12 C3 PLLP IL3 TMPRSS13 ATP6V1G2 IL12A OSMR IL1RAP MICB ST7 ART3 CCL7 HMGB1 CMKLR1 LIF CCR1 IL1A IL15 CCL15 CXCL9 VSTM1 IL1R2 POLR2H TDRD10 IL7 SETD1A WDR36 PIM3 CSF2 CCL19 HESX1 MAST3 IL12RB2 SPP1 CXCL8 EPO IFNA1 IL21 FAM3B LST1 TNFSF8 CAPSL TNFSF12 NCF4 BMP1 GNB2 INHBA IL17REL LECT2 PPBP XCL2 TRAF1 SNRNP48 SUGCT CCL22 STX1B NRG1 IFNGR1 RHEBL1 GHSR TRIM71 IFNL3 PF4 GRIK3 SPATA31F1 CMTM7 FOXI3 TNFSF15 ELAVL1 XPO4 SCG2 CCDC152 CMTM8 CCL17 BMP3 WNT2 ACSL6 CXCL1 GDF15 C1orf141 BMP6 IL20RA CCR2 DNAJC28 BACE2 HIVEP1 HCRTR2 R3HDM2 TNF IL20RB IL17D

Column: 41598_2020_71018_MOESM5_ESM.xlsx-Sheet1-Unnamed_1
Caption: significant proportion of cytokines (n = 96) were located in gene clusters (Supplementary Table **S4**)  Supplementary Table 4
Genes (74): IFNA1 CNTFR IL1A CCL15 CCL1 CCR3 CCL18 CXCL5 CKLF IL1B CXCL14 XCL2 CCR5 IL38 CMTM7 IL4 IL36RN CMTM1 CXCL1 IFNA6 CCL26 CXCR6 IL36R CXCL9 IFNA5 IFNAR2 CCL3 CMTM5 CCL23 IL33R CCL8 CMTM2 CCL11 CCL7 CXCL10 XCR1 CCL19 CXCL3 CXCL11 IL1R1 CXCR2 CCL27 IFNA2 CMTM8 IL36G IFNAR1 CCL13 IL1R2 PF4 TNFSF18 IL17RE IL11RA IL13 CCR9 CCL14 CXCR1 PPBP CCL16 CCL5 CXCL2 IL10RB CXCL6 PF4V1 IL22RA1 CCL2 IL36A IL36B CCR1 CXCL8 IL37 TNFSF12 GDF9 CCR2 CCL4

Column: 41598_2020_71018_MOESM5_ESM.xlsx-Sheet1-Unnamed_5
Caption: significant proportion of cytokines (n = 96) were located in gene clusters (Supplementary Table **S4**)  Supplementary Table 4
Genes (75): CXCL6 CCL7 INHA IL36R CXCL11 IL36A CCL15 IL1B TNFSF13 CMTM7 IL38 IL36B CMTM2 CCL14 GDF9 CCL23 IL1R1 CCL27 CMTM6 IL25 IL37 CCR1 CXCL1 IL36RN CXCR1 PF4V1 CMTM4 CCL11 CXCL2 IFNA6 CXCL14 CXCL10 IL4 CCL1 CCL19 CCL4 AREG IL9 XCR1 LEFTY2 CCL24 IL10RB CXCL3 CCL3 CXCL5 CCR3 IFNA2 IFNA1 IL17RC PF4 IFNGR2 TNFSF4 CCL5 CCR2 IL1RN CCL8 XCL1 CXCR6 CCL13 CCL18 IL36G IFNLR1 CXCL13 CCR5 IFNE IL18R1 CMTM1 CCL21 PPBP IL33R CCRL2 IL11RA CCL16 IFNAR1 CCL4L2

Column: 41598_2020_71018_MOESM12_ESM.xlsx-Sheet1-Node_1
Caption: which 655 genes encoded proteins found to be involved in protein interactions (Supplementary Table **S11**)  Supplementary Table 11
Genes (533): IL15 AGPAT1 DNAJC28 IL6R IL16 IL17RC GSDMA DDX39B NFS1 GPR35 IFT88 TGFB2 SKIC2 LRRC25 PSORS1C1 GASK1A RAD50 CCL15 LRRC2 IL10 P4HA2 AREG IL34 PRKG2 TFR2 SGF29 CSF3R SPATA31F1 HINT1 NUP54 LSM3 CCR3 IL19 WNT7A NPNT ORMDL3 CDC42SE2 DDX6 TP53 CMTM3 SRRT IL12RB1 IL17RE SLC9A4 CCL5 FAIM2 EXOSC6 CCL24 WHRN KAT8 SACK1C NFATC2IP TRAF1 VWA7 HLA-B NUPR1 CHCHD5 PFKFB3 MYH7B MACF1 FKBPL PSMD2 KIF3A RAPSN NLE1 NAAA PAIP1 ITGAM PHF19 IL20RB NPM2 FAM180B NR1H3 CCL3 PKIA TNFSF18 SSBP4 IL11 THOC5 EDN1 CDSN ZBTB4 IL12A CXCR6 HMGCS1 SDAD1 RBM38 FAM3D IL5RA POU5F1 IL33 BEAN1 SULT1A2 CMTM4 NFKBIL1 AAMP UTS2R DMAC2 PTH1R IL36RN BMP8A DRC2 ABCF1 TMEM267 SERBP1 PRRT3 TOMM7 SPEF2 MYO19 COX6B2 CCL14 DXO EIF3C PDLIM4 IL18 NAE1 MTCH2 IL1RAPL2 EPHB4 DNAH12 CCL26 COLEC10 IL11RA AGER CCL28 LIMD1 PTPMT1 CCL2 PF4V1 GFRA2 IL27RA FABP1 NPLOC4 VKORC1 MSH5 GLB1 NEU1 NOTCH4 FGF11 STX4 BRIX1 APOM PIGC CAPSL CELF1 SEMA6B BTNL2 CYP21A2 TNFSF10 CXCL2 TXNDC5 IFNAR1 CCR1 FGF17 ZNF668 ZBTB12 CEP250 GREM2 SBK1 PRDX6 LY6G5C PTPN20 IL36A FLT3 GNB2 FBXO4 CXCL8 RO60 SPNS1 NIM1K ATP2A1 AHCYL1 GLI1 ELFN2 CX3CR1 ALS2CL ATP1B1 RFFL BMP6 CCR6 CLN3 SULT1A1 TNFSF13 ITSN1 EIF4A1 ZAN SAMD12 IL25 TRAPPC4 SMYD1 TNXB TNFRSF11B TUFM IL38 IL6ST PAFAH1B2 MYORG RNF5 WHR1 IL21R ARHGEF25 CCL4 PABPC4 MSL1 ACTR8 NSMCE1 CASC3 IL17RD BMP4 KLHL9 CECR2 CATIP SUCO HLA-DRB5 LRP4 CDH16 MAP4K4 MDC1 ZPBP2 ACHE ZP3 GHR IL6 CAPN10 RPS6KA2 ITGA2B ADIPOQ NOB1 PSMD3 CIAO2B DYNC1LI1 SLC35G2 BCDIN3D IL33R MTUS2 NUDT6 CXCL9 IFNAR2 RPP25L IL17RA MAP1LC3A IL1R1 C4A AMBP PSMC3 BBS12 GREM1 TRPC3 IL12RB2 CCL16 SLC67A2 DDR1 CHCHD4 THRAP3 RFC4 PPT2 C1QL4 CSF3 XCR1 FKBP11 RBM17 C2 ADAR PRLR MAL2 PVRIG LIFR CSF1 CXCL12 CCL25 C1orf141 RNASET2 IL1A DARS1 IL4R TTC1 UFSP1 TNFSF4 PGPEP1 UBL4B NUDT2 CHRNB1 KLHL8 IL1B IL37 RPL28 POR ITGAX OS9 PIM3 IL10RB CMTR2 CCR5 LEPR MED24 COG4 HMGB1 CCL22 PPP1R18 FBXW2 THNSL2 IER3 TMBIM1 CSF2RB TUBB MPIG6B OSCAR CXCL5 GSDMB IL7R CCRL2 SF3B3 IL1RN TK2 OLIG2 ATP6V1G2 NME9 CRIPTO SELENOP IL15RA IL1R2 CNTFR CLEC4C PF4 RABL2A PEX12 LIF LEPROT ACKR2 PAK4 RPIA CIAPIN1 CCL17 CLIC1 HMGCLL1 HLA-DRA OXCT2 PALM3 FBH1 CFAP119 ASB14 SLC25A38 CCL13 APOBR CLDN7 STAG1 IFNGR1 TEX19 APIP IL18R1 DAW1 CXCL6 LEFTY1 SFTPC CMTM7 POLR1B CXCL11 RHBDL2 IL36G DENND6B CD68 TSFM IFNLR1 MCM3 LY6G5B TIMM44 ABHD16A ATP8B2 EIF6 DDAH2 PILRB GALT IL18RAP UQCC1 CRLF1 IL36R CCL1 CEP43 WDR36 XCL1 SOX15 BCKDK CCR2 DNAJB5 IL36B ZNF488 CCHCR1 PCCB BMP7 TTLL5 MEPE MX2 TMPRSS6 RABEP2 XCL2 SLC29A1 TSBP1 TARM1 ERGIC3 KITLG CCL11 XPC CCL20 FAM171A2 TAF15 CD7 FGF2 PRRC2A PHLDB1 C4B EIF3CL IL17F IL7 GIGYF1 GFRA1 SLC12A9 H3-3A GDF15 IL27 GDF5 PTS PSORS1C2 SFTA2 IFNGR2 FLOT1 CNTRL CCL23 KXD1 DNAI4 GPBAR1 CXCL1 NUP160 ZNF205 ACP2 AKR1C3 MCM6 DDX19A AIMP1 DMTN OGT OSMR LARS2 DOK4 CES2 GFRAL BMP1 BAG6 WNT5A ACSL6 CSNK1D HPCAL4 ABCD3 LY6G6C TNFSF12 LST1 RAB13 NPIPB9 LEFTY2 SENP3 IL2RA PHYHIP ATXN2L IL20 NRG1 DCAF15 CCL18 HHATL ADA2 SLC39A13 CD44 DDX49 DHH CXCR2 CYP8B1 TNFSF15 RRP15 ATF6B CXCR1 NUP210L IL2RB TCF19 GDF7 CPNE1 C5 P4HB BMP5 ZC3H6 EDEM2 GLDC TMEM59L GPANK1 IL1RAP LAT ARPC2 RAB14 IL17REL ZNF213 MYBPC3 REX1BD NDP LTA IQCN CNOT6L IL32 IL22RA1 SPP1 IL13 VARS2 TSLP SYT15 MICA TMEM50B RRAD CASTOR1 SETD1A IL17D STEAP1B NUDT18 NCR3 HLA-C UBA52 IFT22 RPSA TMEM63A CXCL3 PTPRJ SH2B1 SYT15B IL13RA1 POLR2A SGIP1 MRPS15 EPO

Column: 41598_2020_71018_MOESM12_ESM.xlsx-Sheet1-Node_2
Caption: which 655 genes encoded proteins found to be involved in protein interactions (Supplementary Table **S11**)  Supplementary Table 11
Genes (531): CRELD1 CCL11 HSPH1 ARHGEF25 POLR2A GHR POU5F1 IL17RE SGIP1 IFT22 IL20RB IL17D LZTFL1 TAF15 JAGN1 WNT5A PSME3IP1 LTF IL13 TNXB VWA7 CRLF1 TNFSF15 CCL28 DDX39B NEMP1 GLI1 XPC MICB SENP3 CCHCR1 STX4 EDEM2 MCM6 SLC35D1 GREM2 MAST3 DYNC1LI1 AKR1C3 CASTOR1 IL34 PAIP1 NPM2 CECR2 GRN FAIM2 P4HB ITGA2B GPRIN2 EFS FAM3B LIFR EDN1 DNAH12 CMKLR1 IL7R PRRC2A AREG CLDN1 DCAF15 OS9 PGPEP1 ART3 WDR36 MOBP IL36B BMP4 IL1A FGF2 DMAC2 MSH5 IL21R TARM1 PSORS1C2 SPEF2 SLC67A2 DDAH2 CSF3R BRIX1 PILRB AIMP1 CXCL2 KIF3A PPEF2 FNBP4 TPD52L3 NUP210L CCL2 CACNB3 NAE1 RIMOC1 SELENOK CYP8B1 SLC22A5 RFFL CLDN7 EIF3CL IL18RAP DXO NDP SDAD1 CCL22 IL17B LY6G6C KITLG SSBP4 ANO10 IL6ST CASC3 LAT HLA-DRB5 SLC25A38 CHCHD4 TUFM TXNDC5 TTLL5 ADA2 NEU1 SFTPC CNTFR MX2 PF4V1 CMTM7 CCR6 SLC9A2 UBL4B DDX49 HMGCS1 MTCH2 PYCR2 IL36R CCR5 OSCP1 DDX6 PSD4 C1QTNF4 GALT KXD1 FBXO4 REEP4 TP53 CAV2 GPANK1 CRIPTO STARD5 EIF3C CAPSL RHBDL2 ZPBP2 THRA DARS1 CXCL8 ALS2CL CCRL2 C1orf141 POLR1B THRAP3 TNFRSF11B IL10 IL17RA STAG1 IL7 SULT1A1 TREH SERBP1 IL37 MEGF9 IL1B FLT3 TMPRSS6 KAT8 AGPAT1 CELF1 SPMIP9 RPL28 GLB1 IL17REL GRHL3 TNFSF8 CSF1 NUP54 IL17F NAAA EPB41L1 IER3 HEXD SF3B3 IL12RB2 DOK4 THOC5 IL2RA TNFSF10 CXCL11 COG4 FBH1 AARS1 LIMD1 SGF29 CCL25 IL20 IL1RAPL2 SULT1A2 POLR2C CLIC1 KMT5C CXCR2 CATIP ORMDL3 TTC1 NUDT2 BLTP1 PKD2 XCR1 NNT BMP1 CD44 DHH SPNS1 MMP24 CDSN BCKDK CCL1 IFNLR1 AFG2A DNAI4 MPIG6B R3HDM2 PRRT1 ADAR ACHE NUPR1 LARS2 IL1R2 NCR3 CCR2 NFS1 TNFSF13 HLA-C CX3CL1 CSF2RB ABCD3 IBSP CXCL6 ACP2 REX1BD DRC2 IL1RN PABPC4 TMEM102 IL13RA1 HLA-B ITSN1 INHBB ARPC2 C5 WHRN IFNAR2 SPP1 CIAPIN1 NLE1 PILRA GFRAL GNB2 FXR2 ZSCAN10 COQ9 NDUFS3 TIMM44 RNASET2 TGFB2 ASB14 CMTR2 RBM38 CSF3 TNFSF4 LEPR PVRIG IL6 CLEC4C CCNO IL1R1 HMGCLL1 CCL16 OXCT1 GIGYF1 FIS1 SBK1 PRLR IL10RB IFT88 SHBG ATP2A1 EIF6 SFTA2 ACSL6 IL17RC TNFSF18 RNF5 ZNG1B KLHL8 IL38 CEP250 CCL24 SETD1A CRTC1 CAPN10 RPSA SEPTIN8 AAMP BMP7 UTS2R UQCC1 IL18 TUBB ZBTB12 NFKBIL1 CXCL9 CXCL12 CXCL3 CDH16 TNFSF12 LIF ZC2HC1A PSMD3 OSMR LEFTY1 MYORG FABP1 NOTCH4 PNKD PF4 DAW1 LST1 PPT2 IFNGR1 SLC12A9 RAD50 NSMCE1 HLA-DRA SUCO RAPGEF6 PAX8 IFNGR2 MED24 FLVCR2 KLHL26 MYH7B OGT NRM ACKR2 XPO4 PRSS53 XCL2 LMBRD2 RTP3 CCR3 CCR1 CMTM4 BMP5 GFRA1 GSDMA ANKRD54 COLEC10 GDF5 PSMD5 TMEM50B PPP1R18 C2 IL22RA1 SLC22A4 IL27RA ACAP1 CXCL5 IL19 ATF6B IL36A POMZP3 BTNL2 SLC44A4 CLN3 FKBPL AMBP ARF3 NUDT6 POMGNT2 FYCO1 HEYL PRSS8 GDF15 EIF4A1 NPLOC4 DNAJB5 CXCR1 RABEP2 TMBIM1 ABCF1 MFNG THPO LY6G5B TCF19 ABHD16A RRP15 IL16 BAG6 IL18R1 CXCL1 ATP1B2 IL17RD TRIP6 C4A IL36G WNT7A RAPSN ATXN2L IFNAR1 XCL1 CMTM6 HMGB1 PSORS1C1 CCL26 IL25 IL1RAP IL15RA HSD3B7 PRDX6 EPO EFNB3 RAB14 MPDU1 NFATC2IP PTH1R BMP6 ATP6V1G2 PROCR PFKFB2 CNOT6L SH2B1 CCL5 CPNE1 RFC4 APOM PIM3 IL27 GDF7 MDC1 RPP25L IL11 CLCN2 AP1S1 LTA NOB1 AGER RHBDD2 ITGAM HINT1 CNTRL PTS THNSL2 MADD CEP43 CSNK1D PDLIM4 SACK1C TSFM PTPRJ IL2RB CX3CR1 IL36RN RPIA EPHB4 NUP160 STX1B LRRC25 CD7 IL5RA FGF11 MRPS15 GLDC UBA52 SECTM1 CCL13 CD68 CCDC152 LSM3 LEFTY2 KLHL9 CXCR6 WHR1 SLC39A13 TMEM145 TRAF1 RNF215 ITGAX CYP21A2 NRG1 ZP3 EXOSC6 CCL3 TMEM63A IL15 CCL20 OXCT2 RAB13 SCG5 MAP4K4 OLIG2 IL4R ADIPOQ H3-3A PYDC1 IL32 PRKG2 TSLP FGF17 PSMD2 CCL17 IL6R PHLDB1 IL33 AHCYL1 PDP2 IL12A SKIC2 RBM17 COXFA4L2 LY6G5C GSDMB UGT3A1 LECT2 TRPC4AP IL33R
